Paper: PMC12503364
Gene lists read by software from the paper's tables and supplementary files (Rummagene). Names were converted to human gene symbols, whatever the organism studied; row order is not kept.

Column: jf5c05805_si_001.pdf-8-F7
Genes (7): ATP5PF, F2, F3, F5, F7, F8, F9
